Paper: PMC11600671
Gene lists read by software from the paper's tables and supplementary files (Rummagene). Names were converted to human gene symbols, whatever the organism studied; row order is not kept.

Column: 12864_2024_10999_MOESM7_ESM.xlsx-Table_S1-Unnamed_2
Genes (46): ADAMDEC1, ADGRE3, ADGRG5, BCL6, CCR3, CD19, CD69, CD79B, CLEC5A, CXCR5, ECM1, F11R, FAIM, FASLG, FCGR2B, GAPT, GP2, HAS2, HLA-DQA1, HLX, IFIT3, IFIT5, IFITM3, IGSF6, IL13RA1, IL15RA, IL1R2, IL1RAP, IL1RN, IL33R, LTBR, LTF, MEFV, MS4A1, OAS1, PLSCR1, PPBP, RSAD2, SIGLEC10, SPRY1, TIAM1, TNF, TNFSF13B, TNFSF9, TRAF5, TREM1

Column: 12864_2024_10999_MOESM8_ESM.xlsx-Table_S4-Unnamed_2
Genes (61): AKAP5, ALOX5AP, BCL6, CCL5, CCR1, CD14, CD163, CD200, CD33, CFP, CHST15, CLEC4D, CLEC5A, CSF2RB, CYBA, DCSTAMP, FCER2, FZD3, GCA, GCSAM, HLX, HP, IFITM3, IGSF6, IL15RA, IL18, IL18R1, IL18RAP, IL1R2, IL1RAP, IL1RN, IL22RA2, IL4R, KLRD1, LCN2, LPCAT2, LRG1, LTF, LY9, LY96, MAPK14, MEFV, NFAM1, PLEKHO2, PRKAR2B, PTAFR, PTX3, PVRIG, S100A12, SBNO2, SH2D2A, SKAP2, SLAMF7, TCN1, TLR8, TNFAIP6, TRAT1, TREM1, VNN1, VPREB1, XCR1

Column: 12864_2024_10999_MOESM9_ESM.xlsx-Table_S3-Unnamed_2
Genes (95): ADAM19, ADAMDEC1, ADGRE3, ALOX15, BANK1, BCL11A, BCL6, CASP14, CCR3, CD101, CD14, CD163, CD180, CD19, CD1D, CD40, CD69, CD79A, CD79B, CFP, CHST15, CLEC5A, CMPK2, CSF2RA, CXCR1, CXCR2, DCSTAMP, DMBT1, DSE, FAIM, FASLG, FCER2, FCGR2B, FCRLA, FNDC3B, GAPT, GCA, GP2, GP6, HAS2, HCAR2, HLA-DQA1, HLX, HP, IFIT2, IFIT3, IFIT5, IFITM3, IGSF6, IKZF3, IL13RA1, IL15, IL15RA, IL18, IL18R1, IL18RAP, IL1R2, IL1RAP, IL1RN, IL33R, KIF13A, LRG1, LTBR, LTF, LY6G5B, LY96, MITF, MLLT3, MRC1, NFAM1, OAS1, PLSCR1, PLSCR4, PPBP, PTX3, RSAD2, SBNO2, SEMA3C, SIGLEC10, SPRY1, TAL1, TCN1, TIAM1, TLR8, TNF, TNFAIP6, TNFRSF1A, TNFSF13B, TNFSF9, TRAF5, TREM1, VNN1, WDFY3, XCL2, XCR1

Column: 12864_2024_10999_MOESM10_ESM.xlsx-Table_S2-Unnamed_2
Genes (22): ADAMDEC1, CCR3, CD1E, CD300LB, CLEC1B, CXCR4, CXCR5, F11R, GAPT, GCSAM, IFITM3, IL22RA2, IL2RA, IL33R, MLLT3, PPBP, RNF128, SLAMF7, TCHHL1, TMIGD3, TNF, TRAF5
